Paper: PMC8657768
Source: Rummagene, which extracts columns of genes from supplementary tables. Genes are given as human symbols even where the study used another organism, and not in the table's order.

Column: fgene-12-779186.nxml--Gene_name
Caption: ranked the gene predicted by our methods and listed the top 15 genes in **Table 1**  Top 15 genes predicted associated with diabetes mellitusBIRC4TLR3ZNF313BCL10IRAK1IRF1CARD19RNF25TMEM173SIGIRREIF2AK3MAP2K6IRAK4RPSAP15TAOK2
Genes (14): BCL10, CARD19, EIF2AK3, IRAK1, IRAK4, IRF1, MAP2K6, RNF114, RNF25, SIGIRR, STING1, TAOK2, TLR3, XIAP
